Paper: PMC13571763
Source: Rummagene, which extracts columns of genes from supplementary tables. Genes are given as human symbols even where the study used another organism, and not in the table's order.

Column: v1.xml-Table_1-Gene_name
Genes (9): SOX9, SOX2, RUNX2, LPL, BGLAP, TCEAL1, UBC, NANOG, PPARG
